Paper: PMC7864951
Gene lists read by software from the paper's tables and supplementary files (Rummagene). Names were converted to human gene symbols, whatever the organism studied; row order is not kept.

Column: 41598_2020_80857_MOESM1_ESM.xlsx-Table_S4-Table_S4_Male_age-induced_methylation_associated_with_transcription_factor_binding_sites
Caption: and results did not appreciably change the overall interpretation of our findings (Supplementary Table **S1**)  Supplementary Information
Genes (142): SMC3, ZNF274, MYC, NFATC1, RAD21, REST, GATA3, MAFF, SPI1, HMGN3, IRF1, THAP1, RFX5, MEF2A, POU5F1, GTF2F1, CEBPD, SAP30, PRDM1, KDM5A, TRIM28, IRF3, STAT1, SMARCC2, SETDB1, SIRT6, FOXP2, NR3C1, ELF1, IKZF1, NFE2, TCF3, E2F1, NFYA, MEF2C, PBX3, STAT3, TBL1XR1, MTA3, ESR1, PPARGC1A, ETS1, ZZZ3, FOXA1, RBBP5, NFYB, CTBP2, ZBTB33, HNF4A, HDAC8, CTCFL, JUNB, EZH2, CTCF, TAF1, SRF, YY1, GTF3C2, ZKSCAN1, FOS, PAX5, SUZ12, NELFE, ZNF263, SP2, STAT5A, SMARCA4, RUNX3, TFAP2C, EP300, USF2, RCOR1, POLR3A, E2F4, MXI1, CHD2, KDM5B, GATA2, POU2F2, SIN3A, ZBTB7A, TAL1, MYBL2, MAFK, TEAD4, MAX, CHD1, CBX3, ZNF217, HDAC1, SP4, STAT2, HDAC6, TAF7, ZEB1, ELK4, TCF7L2, JUND, MBD4, EBF1, RELA, IRF4, ELK1, FOSL2, GABPA, NANOG, SP1, TCF12, SMARCB1, E2F6, RXRA, MAZ, PHF8, HNF4G, SUPT20H, WRNIP1, SREBF1, FOSL1, TBP, NRF1, HDAC2, USF1, SIX5, NR2C2, PML, FOXA2, ZNF143, GTF2B, CCNT2, CREB1, GATA1, NR2F2, JUN, POLR2A, UBTF, NFIC, HSF1, CEBPB, EGR1, ESRRA, TFAP2A, POLR3G

Column: 41598_2020_80857_MOESM1_ESM.xlsx-Table_S5-Unnamed_2
Caption: and results did not appreciably change the overall interpretation of our findings (Supplementary Table **S1**)  Supplementary Information
Genes (625): CCR10, ATP6V0A4, EPHB2, GIT2, GJB6, PRSS41, ZDHHC22, MAST1, MCF2L, GYS2, GPER1, MSR1, IFITM1, WARS2, ARFGAP3, PSORS1C1, CAPN14, LRCH4, DRD3, OR12D2, MGAT4C, ARRB1, COL7A1, LPP, NADK, MYO16, DCN, IRX6, OR2G2, PGGHG, B3GALT6, PDF, ISG20L2, PITPNM3, GRHL3, IL1R2, GATA2, RHOBTB1, CALN1, PLEKHG5, SSTR5, RIPK3, IFNG, NID1, VIP, SCN9A, MYH11, OR51S1, TSHR, ADARB2, ZFYVE21, KLK10, RASA3, ARMC3, LCE3E, ARHGAP39, TSPAN3, GIPR, SH3BGRL3, C1QTNF7, ZNF473, SNTG2, CFD, AKAP8L, C2CD4C, ARHGEF10L, PGBD4, MYO1D, EMCN, ST18, GNG7, CD300LB, OTX2, OR5AU1, MACROD1, KCNJ15, DNAH17, DST, SLC60A1, ODAD1, DYSF, OR1E2, NALCN, FLT1, SYNGR3, CTSZ, PTGFRN, ATP8B2, OR51Q1, KRTAP13-4, ANKS1B, BCAN, ETFB, CNTN4, CPN1, NSG1, GPR151, IGF2, MAPK8IP2, CIT, KLHL6, SYNGAP1, MOGAT3, VPS37C, KCNA7, CTNND2, TNFRSF1B, ASB5, STOX2, SLC49A3, B4GALNT4, VWA7, TRDN, NRXN3, HSD17B8, CYBA, MYBPC1, HOMER3, INTS1, RSAD1, KCNQ2, BTBD18, PVALEF, TXLNB, DNAJB4, TINAG, STARD13, SCN10A, ESAM, FSHR, DLGAP2, HRK, YIF1A, IHH, RAC2, ANXA3, IGSF10, KCNAB2, ARHGAP24, KLHL40, NCOR2, ITGA11, PLPP1, SBNO2, ADRB3, HYAL2, NGEF, KRTAP20-3, HOXB6, ARHGAP22, BCL2A1, PURA, GATA4, SULT1C2, PLCL2, PDE1B, ZNF365, ECE1, ABCA7, CCDC40, PLCH2, EXPH5, LY6G5C, PDE7B, SPON1, TRIM9, USP30, HSPA1L, SLC16A14, IRF9, OR6K2, ZNF785, IFITM2, FPR2, C1orf162, SASH1, CDH11, DAPL1, OXGR1, SLC1A6, GSG1L, SPATA16, PRLH, CHLSN, OR8B8, APOA5, GET4, ANKRD11, SMYD1, BTN2A2, SETBP1, KCNJ14, ADGRB1, PAM, MB, EPHA8, NAP1L4, ARID3C, CYTH3, PAX3, AIFM2, ING5, BCL7C, KHDC1L, MVP, SKOR1, MYH1, LHX3, CDCA3, PTK2B, LMNB2, NR4A2, BEGAIN, CATSPERQ, PAX6, HOXD11, SAP25, TH, IGF1, CPLX1, FRG1, MTMR11, WNT7B, HOXA10, RNASE3, KRT25, MALL, ZDHHC6, PCDH17, BAD, FLI1, STARD10, PROCR, NTM, C2orf78, SH2B2, CACNG3, MRPL2, TAP2, SERPINA6, LHX1, C7orf33, FAM177B, FAAP100, IL11, GJA4, CCKBR, CCDC3, MAP3K10, CLEC12B, TEKT2, ALPL, JHY, PRRT1, PTPRS, PDZRN4, GFRA3, SEC24C, GPANK1, SFTPD, OR14J1, KNDC1, FMO2, GPC1, TBX5, GPT2, PPT2, SOSTDC1, TRHR, FSD1, PLEKHB1, PON1, TF, SPON2, LRFN1, IRX1, TIMM8B, POU6F2, PSMB8, SLC6A1, HHIPL2, DCTN1, INSYN1, MYL1, LAMA2, SPRED3, CRP, CHRNE, TMEM218, TSC22D4, TAPBP, SLAMF1, RPL12, UNC93B1, VASH2, CPN2, SPATA20, ZNF516, ATP1A4, NUDT13, SVIL, MAN2A2, KRT19, ARL4A, ANK2, RHOH, AGR2, RNF157, OR2H2, NCCRP1, ISLR2, SELENOH, KRTAP23-1, MON1B, ABR, TMEM235, ANKRD10, CCR6, SCOC, TVP23A, SELENOV, RBM38, RREB1, KCNN3, RETNLB, ANKRD1, TMEM244, HLA-DRA, DCLRE1A, SYNPR, CD6, CRACR2B, CHN2, LINGO1, TMC8, EHMT1, FLOT1, ALPK3, PLK5, TNFRSF13C, GALNT9, LEAP2, CCDC78, PHOX2A, FANCD2OS, ZBTB47, PHC3, CLDN17, EEF1A2, JAKMIP2, CUEDC2, WDR90, PLEKHF1, UNC93A, ABTB3, OSR2, MYO1C, CHIT1, KIAA1549, SORBS2, TNFSF10, SYT17, SCGB1C1, PRRC2A, NIT1, THBS2, FBXL22, UTS2R, FAM180A, NEUROD2, SMTNL2, TUBB, TSSK1B, REEP6, GNAO1, CDH24, PTGDS, IDH3A, B4GALNT3, BEST3, AIM2, PLA2G12B, ESPN, LYL1, ELAVL3, DPEP2, PGBD5, LMO3, PCGF3, DHRS9, C1R, PTGR1, OR5M8, ONECUT3, PCDHGA1, HHATL, NCKAP5L, HDLBP, WNT1, NFU1, OR11A1, CHRNA2, SLC19A1, RPL17, RNASE1, CSRP3, CD8A, TEX19, CTXN3, TAAR9, TNNC2, DGKA, NAT1, DENND2B, DSCAML1, FAAP20, ADAMTS16, INPP5J, NINJ2, CAMKK1, SFRP4, IGSF21, GRIN1, RYR2, FGFR3, FEV, LHX2, SECTM1, CHRNB1, GPX6, CFAP46, CIRBP, DENND2A, ITIH2, IFIT3, ZBTB42, NHSL3, LHX8, GANAB, TRIM17, ID3, ZBTB18, SLC24A5, PTN, FGL2, PLD5, PHACTR1, SLCO1C1, ATN1, ACTL7B, GCSAML, CYP4F22, KHDC3L, KCNK2, CHD5, THBS3, TENM3, MYO1F, CDKN2D, IFITM3, CHAT, ARPP21, PEAR1, RCAN3, CABS1, SNX22, SERPINB13, CAMKV, LZTS3, HOXC8, GALR2, EPS8L1, HERPUD2, CRYBA2, KRTAP25-1, MN1, CDH13, JAK3, MYOF, MEIS2, NFIC, PRAG1, CACNA1S, BCL3, PPP2R5B, PDE4B, PLA2G2E, PPP2R2C, HMGCS2, PTPRZ1, THBS4, C22orf15, ENO3, DYNLT4, RNASE11, RPL13, KCNH4, RFPL2, ZBTB45, BCAT2, PACS2, SLC37A3, SYNE4, GAB4, VSTM2A, NPW, PNPLA1, DOK2, CABP5, CERK, ABLIM1, SEMA5A, PPP1R14A, FZD9, TYMP, TAFA5, LHX5, SLC1A5, ACTG1, CYP27B1, PYCARD, METTL26, PDLIM3, COLGALT1, CAMK2A, MUC1, DEFB126, DGKI, DNAAF10, CYP2C18, GPR68, DSC1, MXD4, ZIC1, SRSF7, CCDC17, EGLN2, LRRC30, LAMA5, PCDH9, CCNO, MTMR6, NXF1, ZPR1, LSMEM1, LGR6, ARHGAP45, EPDR1, CSGALNACT1, FGF8, NCDN, GFRA4, PINX1, LRFN2, ACTL10, HOXC6, COMP, SOX6, CXCL6, SYBU, INSRR, CDK15, PHLDB3, EVX1, BRSK2, FAM163A, PRDM16, LMNTD1, BCL11A, PCLO, RIMBP2, IFI35, H4C8, FBN3, NSD2, TTC7B, HLA-E, IFI30, KRTAP2-1, TCHH, LIMS2, CYREN, PHACTR2, TMEM151B, FAM131A, PNPLA8, CLEC2A, SLC52A1, LHX6, CLEC1A, ATXN7L1, KRTAP6-2, PCDH15, MS4A3, CYTIP, NKX2-5, LHB, IL18RAP, RGMA, CRYBG3, SCRIB, YPEL4, SLC5A5, ARAP1, ASPHD2, KATNBL1, ADAM33, ATP6V0D2, RASSF1, SLC3A1, GNL1, KRT40, HOXD10, PLEKHJ1, HTR2A, NCK2, TRIM10, ARTN, WNT5B, GSTP1, CCDC182, PLEKHM3, TIMM44, CCDC159, GLP2R

Column: 41598_2020_80857_MOESM1_ESM.xlsx-Table_S7-Unnamed_1
Caption: and results did not appreciably change the overall interpretation of our findings (Supplementary Table **S1**)  Supplementary Information
Genes (5): MYOF, PLCH2, DLGAP2, DEFB126, CHRNB1

Column: 41598_2020_80857_MOESM1_ESM.xlsx-Table_S9-Unnamed_3
Caption: and results did not appreciably change the overall interpretation of our findings (Supplementary Table **S1**)  Supplementary Information
Genes (8): PURA, SECTM1, GET4, GAPDH, THBS3, BCL11A, NSG1, LMO3
